Paper: PMC9111047
Gene lists read by software from the paper's tables and supplementary files (Rummagene). Names were converted to human gene symbols, whatever the organism studied; row order is not kept.

Column: PROT-90-1617.nxml--Unnamed_5
Genes (5): HR, MAP3K14, CTSG, MTR, NR3C2

Column: PROT-90-1617.nxml--Unnamed_7
Genes (5): MGAM, MTR, HR, NR3C2, MAP3K14
